Paper: PMC6389081
Source: Rummagene, which extracts columns of genes from supplementary tables. Genes are given as human symbols even where the study used another organism, and not in the table's order.

Column: 12881_2018_541_MOESM1_ESM.docx-0-Unnamed_0
Caption: as previously described [20–25]. The DNA samples from SB246–482 and SB224–437 underwent TES of **1**  Table S1. List of known 129 deafness genes targeted in this study. (DOCX 46 kb)
Genes (116): ACTB, ACTG1, ADGRV1, ATP6V1B1, ATP6V1B2, BCS1L, BSND, CATSPER2, CCDC50, CDH23, CEACAM16, CEMIP, CLDN14, CLRN1, COCH, COL11A2, COL9A2, COL9A3, CRYM, DIAPH1, DSPP, ECE1, EDNRA, EDNRB, ERCC2, ERCC3, ESPN, ESRRB, EYA4, FAS, FGF3, FGFR3, FOXI1, GATA3, GIPC3, GJA1, GJB1, GJB2, GJB3, GJB4, GJB6, GPSM2, GRHL2, GRXCR1, GSDME, GSTP1, HAL, HGF, ILDR1, JAG1, KCNE1, KCNJ10, KCNQ1, KCNQ4, LHFPL5, LHX3, LOXHD1, LRTOMT, MARVELD2, MITF, MSRB3, MTAP, MYH14, MYH9, MYO15A, MYO1A, MYO1C, MYO1F, MYO3A, MYO6, MYO7A, NDP, NR2F1, OTOA, OTOF, OTOR, P2RX2, PAX3, PCDH15, PDZD7, PJVK, PMP22, POU3F4, POU4F3, PRPS1, PTPRQ, RDX, SERPINB6, SIX1, SIX5, SLC17A8, SLC26A4, SLC26A5, SLC4A11, SMPX, SNAI2, SOX2, SPINK5, STRC, TBL1X, TCF21, TECTA, TFCP2, TIMM8A, TJP2, TMC1, TMIE, TMPRSS3, TMPRSS5, TPRN, TRIOBP, USH1C, USH1G, USH2A, WFS1, WHRN
